Paper: PMC12259307
Gene lists read by software from the paper's tables and supplementary files (Rummagene). Names were converted to human gene symbols, whatever the organism studied; row order is not kept.

Column: ECE3-15-e71784-s001.xlsx-DE_just_Aurelia-EggnogMapper_Gene_Name
Genes (245): ABCA2 ACSL4 ADGRG4 ADRA1B ADRB3 AFG2A AGBL1 AGBL2 AHRR ALDH18A1 ANGPT4 ANGPTL1 ANKFN1 ANKRD66 AOPEP APBA1 ARHGAP35 ARHGEF12 ARHGEF4 ARL15 ARSA ATP7A ATP9A ATRN BAHD1 BAK1 BAZ2B BCAT1 BICDL1 BMI1 BOK C14orf93 CACNA1G CACNA2D4 CALML3 CAMKMT CBFA2T3 CCDC174 CEP290 CERK CHD1 CIMIP1 CLASP1 CREBBP CSK DAAM2 DBR1 DCHS2 DESI2 DGKG DLC1 DLG5 DMRT3 DNMT1 DUSP1 DUXA DYNLT5 ECE2 EIF2B1 ETV1 F8 FAN1 FAT4 FCN2 FGFR4 FGL2 FIBCD1 FLNB FREM1 FRMD6 FRRS1 FSTL5 FURIN FUT4 FZD7 GBA2 GLMN GOLGB1 GRIP2 GSK3B GTF3C1 H1-0 HCN3 HDAC7 HECTD2 HEPHL1 HERC4 HMCN1 HMGXB3 HOXA6 HUNK HYDIN IFT140 IFT43 INO80B INPP5F INPP5J ITGA2B KCNA2 KCNQ4 KIAA0586 KIAA0825 KIAA1549 KIF12 KIF16B KIF26B KIF6 KLHL10 KMT5A KMT5B LDAH LHX2 LRP6 MADD MALRD1 MAP2K3 MAP3K1 MAP3K7 MAST4 MBNL1 MC5R MEI1 MEIOB METTL14 MEX3C MIB2 MORC2 MOS MPHOSPH9 MPO MTSS2 MYCN MYL6 MYO7A NALCN NCOR2 NEO1 NISCH NOS1 NPHP3 NPHP4 NPHS1 NT5DC1 NUP214 NWD2 OSBPL8 P2RX7 PABIR2 PAM PCSK2 PDE3B PGBD4 PHKG1 PIF1 PIGA PIKFYVE PIP4P2 PITPNM2 PKD1 PKD1L2 PKD2 PLA2R1 PPFIA1 PPP1R8 PRDM13 PRKAG2 PRKAR2B PRPF39 PRR5L PRRC2A PRRT4 PRTG PSME4 PTDSS2 PTF1A PTPN13 PTPRD PTPRQ PTPRR PTPRS PWP2 RASGRF1 RASL12 RBM26 RBPJ RNF11 RPE65 RPP21 RTL1 RXRA S1PR5 SELENOP SGPL1 SH3BP5 SKIC3 SLC16A2 SLC24A5 SLC25A29 SLC36A4 SLC4A7 SLC5A3 SLC6A19 SNX10 SOX30 SPAG17 SPATA17 SPATS2 SPG7 STK11IP STN1 TAMALIN TASP1 TBK1 TBX2 TENT4B TFAP2B THAP10 THAP11 THAP6 THAP9 THBS2 TICRR TIMP1 TMBIM6 TMCC2 TMPRSS6 TNC TNR TOGARAM1 TPRG1 TRAF2 TRRAP TTC1 TTC7A TTC7B UBL3 UBR4 VAV3 VCAM1 WDR11 WDR6 WDR90 WNT16 ZFYVE19 ZMIZ2

Column: ECE3-15-e71784-s001.xlsx-DE_just_Sarsia-EggnogMapper_Gene_Name
Genes (122): ADAMTS14 ADGRE1 ADGRL2 ADORA1 ADORA3 ADPRM ANKRA2 ANKRD53 ANKUB1 ARV1 ARX ASIC1 ATF2 ATP1A1 B3GALT5 BACE1 BMP1 BMPR2 BPIFC C1orf87 CACNA2D3 CALML3 CBFB CCDC141 CELA2A CHL1 CHST14 CNTN4 CRIM1 CTRC CUBN DAG1 DIRAS1 DISP1 EFCAB9 F2 FBLN1 FBXO11 FCN2 FGF9 FOSB FOXB1 FOXP4 FUT7 GABRA4 GCNT4 GDE1 GFI1B GGH GLIPR2 GRAMD1B GRIP1 GRN HNRNPLL HOXB1 HOXC4 HPSE HRH2 HVCN1 JAZF1 KCNA1 KCNA2 KCNA7 LIM2 LMAN1 LRP1B MEF2C MEP1A MFSD6 MIP MPPE1 MYL6B MZB1 NCAN NID2 NOG NR2C2 P4HTM PACSIN3 PIKFYVE PLCXD3 PRDM14 PRLHR PRRT4 RAP2C RASL11B RBPMS2 RD3 RHCG RHOF RSPH1 SH3BP2 SIAE SLC16A2 SLC24A5 SLC35G1 SLC49A4 SLC7A9 SPSB1 STON2 SVEP1 SVOP SYT16 TCP11 TDG TDO2 TEX26 THBS4 TLL1 TMEM132E TMEM43 TMEM47 TMEM86A TNC TNNI1 TRIO TSPOAP1 TUBA1B USH1G VTN WNT1 ZNF333

Column: ECE3-15-e71784-s001.xlsx-DE_just_Tripedalia-EggnogMapper_Gene_Name
Genes (31): AQP4 BMS1 CA4 CHRM5 CRYAB CYP1A1 DIO3 FSCN1 GUCY1B1 HCRTR2 HMCN1 HMGXB3 HTR1D LHX2 LLGL1 NRCAM OPN4 OPRK1 PLA2G6 PLCB4 PTGR1 RAX RFX3 ROBO2 SIGLEC1 SLC23A2 SOD1 SOX9 TSPAN33 UGT2A3 WDSUB1
